Paper: PMC11462465
Source: Rummagene, which extracts columns of genes from supplementary tables. Genes are given as human symbols even where the study used another organism, and not in the table's order.

Column: main.nxml-Table_1-Gene
Genes (8): CLDN3, EGFR, GAPDH, GPC1, INSR, LYN, PIK3C2A, SDC1
